Paper: PMC12531596
Source: Rummagene, which extracts columns of genes from supplementary tables. Genes are given as human symbols even where the study used another organism, and not in the table's order.

Column: ARDP-358-e70119-s001.pdf-8-Atom
Genes (8): C12orf57, C3, C4A, C5, C6, C7, C9, SUPT20H

Column: ARDP-358-e70119-s001.pdf-9-Atom_2
Genes (7): C12orf57, C2, C3, C4A, C5, C6, SUPT20H

Column: ARDP-358-e70119-s001.pdf-9-Atom_3
Genes (8): C2, C3, C4A, C5, C6, C7, C9, SUPT20H

Column: ARDP-358-e70119-s001.pdf-10-Atom_4
Genes (7): C12orf57, C4A, C5, C6, C7, C9, SUPT20H

Column: ARDP-358-e70119-s001.pdf-10-Atom_5
Genes (6): C12orf57, C2, C4A, C5, C9, SUPT20H

Column: ARDP-358-e70119-s001.pdf-15-Atom_1
Genes (5): BBS9, C12orf57, C2, C3, C9

Column: ARDP-358-e70119-s001.pdf-15-Atom_2
Genes (8): C12orf57, C3, C4A, C5, C6, C7, PLAC8, SUPT20H

Column: ARDP-358-e70119-s001.pdf-15-Atom_3
Genes (7): BBS9, C4A, C5, C6, C7, PLAC8, SUPT20H

Column: ARDP-358-e70119-s001.pdf-16-Atom
Genes (6): C2, C4A, C5, C6, C7, C9

Column: ARDP-358-e70119-s001.pdf-16-Atom_1
Genes (7): C2, C3, C4A, C5, C6, C7, C9

Column: ARDP-358-e70119-s001.pdf-16-Atom_2
Genes (8): C12orf57, C2, C3, C4A, C5, C6, C7, C9
